Paper: PMC9612946 (part 4 of 11)
Gene lists read by software from the paper's tables and supplementary files (Rummagene). Names were converted to human gene symbols, whatever the organism studied; row order is not kept.

Column: Table_4.XLSX-ASD-related_risk-Unnamed_324
Caption: 2011; Werling et al., 2016. The genes in these gene sets are summarized in **Supplementary Table 4**  Click here for additional data file
Genes (6): GRM8, TRIM17, KHDRBS2, YBX1, PRKN, SH3BP4

Column: Table_4.XLSX-ASD-related_risk-Unnamed_325
Caption: 2011; Werling et al., 2016. The genes in these gene sets are summarized in **Supplementary Table 4**  Click here for additional data file
Genes (6): PAX5, APOE, CAMK1D, KPTN, TRPM5, MSN

Column: Table_4.XLSX-ASD-related_risk-Unnamed_326
Caption: 2011; Werling et al., 2016. The genes in these gene sets are summarized in **Supplementary Table 4**  Click here for additional data file
Genes (6): XPO7, MAPKAPK3, PAX6, MEF2C, TSPAN17, PAK3

Column: Table_4.XLSX-ASD-related_risk-Unnamed_327
Caption: 2011; Werling et al., 2016. The genes in these gene sets are summarized in **Supplementary Table 4**  Click here for additional data file
Genes (6): CDKN1A, KIF1A, TUSC1, ACY1, PCDH10, ABCF3

Column: Table_4.XLSX-ASD-related_risk-Unnamed_328
Caption: 2011; Werling et al., 2016. The genes in these gene sets are summarized in **Supplementary Table 4**  Click here for additional data file
Genes (6): PCDH15, TYW5, TULP4, PWWP2B, SIPA1, CNTN3

Column: Table_4.XLSX-ASD-related_risk-Unnamed_329
Caption: 2011; Werling et al., 2016. The genes in these gene sets are summarized in **Supplementary Table 4**  Click here for additional data file
Genes (6): ABLIM2, FCHO1, XPR1, FAN1, PCDH19, UBN2

Column: Table_4.XLSX-ASD-related_risk-Unnamed_330
Caption: 2011; Werling et al., 2016. The genes in these gene sets are summarized in **Supplementary Table 4**  Click here for additional data file
Genes (6): NRXN1, SCN4B, PCDH9, CEBPD, UNC13A, UGT1A1

Column: Table_4.XLSX-ASD-related_risk-Unnamed_331
Caption: 2011; Werling et al., 2016. The genes in these gene sets are summarized in **Supplementary Table 4**  Click here for additional data file
Genes (6): NRXN2, PER1, OLFM1, GJA1, UGT1A10, MAPK13

Column: Table_4.XLSX-ASD-related_risk-Unnamed_332
Caption: 2011; Werling et al., 2016. The genes in these gene sets are summarized in **Supplementary Table 4**  Click here for additional data file
Genes (6): PLIN2, UGT1A3, CAMSAP1, KIFAP3, NRXN3, PHF2

Column: Table_4.XLSX-ASD-related_risk-Unnamed_333
Caption: 2011; Werling et al., 2016. The genes in these gene sets are summarized in **Supplementary Table 4**  Click here for additional data file
Genes (6): TOX2, FGD1, PRRC2B, UGT1A4, PHRF1, PSME1

Column: Table_4.XLSX-ASD-related_risk-Unnamed_334
Caption: 2011; Werling et al., 2016. The genes in these gene sets are summarized in **Supplementary Table 4**  Click here for additional data file
Genes (6): ZC3H4, TDP1, GABRA3, PIK3CG, IPCEF1, UGT1A5

Column: Table_4.XLSX-ASD-related_risk-Unnamed_335
Caption: 2011; Werling et al., 2016. The genes in these gene sets are summarized in **Supplementary Table 4**  Click here for additional data file
Genes (6): LGALS3, LRP3, PIK3R2, FAM174B, GPHN, UGT1A6

Column: Table_4.XLSX-ASD-related_risk-Unnamed_336
Caption: 2011; Werling et al., 2016. The genes in these gene sets are summarized in **Supplementary Table 4**  Click here for additional data file
Genes (6): GRIK2, UBA1, DOP1A, RAB5C, PITX1, UGT1A7

Column: Table_4.XLSX-ASD-related_risk-Unnamed_337
Caption: 2011; Werling et al., 2016. The genes in these gene sets are summarized in **Supplementary Table 4**  Click here for additional data file
Genes (6): CD14, UGT1A8, AP3B2, HDAC4, PLCB1, SYNE1

Column: Table_4.XLSX-ASD-related_risk-Unnamed_338
Caption: 2011; Werling et al., 2016. The genes in these gene sets are summarized in **Supplementary Table 4**  Click here for additional data file
Genes (6): KCNC3, RPS6, PLN, UGT1A9, GDAP1L1, HERC2

Column: Table_4.XLSX-ASD-related_risk-Unnamed_339
Caption: 2011; Werling et al., 2016. The genes in these gene sets are summarized in **Supplementary Table 4**  Click here for additional data file
Genes (6): LRRC4B, DPP10, SEC11A, HOXA1, PLXNA4, UNC79

Column: Table_4.XLSX-ASD-related_risk-Unnamed_340
Caption: 2011; Werling et al., 2016. The genes in these gene sets are summarized in **Supplementary Table 4**  Click here for additional data file
Genes (6): TRAPPC9, POGZ, USP15, ACLY, GLIS3, HRAS

Column: Table_4.XLSX-ASD-related_risk-Unnamed_341
Caption: 2011; Werling et al., 2016. The genes in these gene sets are summarized in **Supplementary Table 4**  Click here for additional data file
Genes (6): IRF9, USP29, MAP1B, PON1, FAM241B, ICA1

Column: Table_4.XLSX-ASD-related_risk-Unnamed_342
Caption: 2011; Werling et al., 2016. The genes in these gene sets are summarized in **Supplementary Table 4**  Click here for additional data file
Genes (6): SCAMP5, JMJD1C, VAV3, LLGL1, DYNLT1, PPP1R1B

Column: Table_4.XLSX-ASD-related_risk-Unnamed_343
Caption: 2011; Werling et al., 2016. The genes in these gene sets are summarized in **Supplementary Table 4**  Click here for additional data file
Genes (6): KAT6A, VCP, LRRC41, F12, PPP2R1B, ITGB1

Column: Table_4.XLSX-ASD-related_risk-Unnamed_344
Caption: 2011; Werling et al., 2016. The genes in these gene sets are summarized in **Supplementary Table 4**  Click here for additional data file
Genes (6): PPP2R5D, VSIG4, DHX30, HEY2, CACNA2D2, KCND2

Column: Table_4.XLSX-ASD-related_risk-Unnamed_345
Caption: 2011; Werling et al., 2016. The genes in these gene sets are summarized in **Supplementary Table 4**  Click here for additional data file
Genes (6): WDR33, RAP1GAP2, KCND3, NGEF, MT1M, PREX1

Column: Table_4.XLSX-ASD-related_risk-Unnamed_346
Caption: 2011; Werling et al., 2016. The genes in these gene sets are summarized in **Supplementary Table 4**  Click here for additional data file
Genes (6): LCMT1, ANKRD17, KDM6B, B2M, WNT7B, PRICKLE1

Column: Table_4.XLSX-ASD-related_risk-Unnamed_347
Caption: 2011; Werling et al., 2016. The genes in these gene sets are summarized in **Supplementary Table 4**  Click here for additional data file
Genes (6): KDM6B, WNT9A, KIF5C, HSDL2, OSBPL10, PRICKLE2

Column: Table_4.XLSX-ASD-related_risk-Unnamed_348
Caption: 2011; Werling et al., 2016. The genes in these gene sets are summarized in **Supplementary Table 4**  Click here for additional data file
Genes (6): MAGEL2, DLG4, MT1A, ASNS, XKR6, PRKCB

Column: Table_4.XLSX-ASD-related_risk-Unnamed_349
Caption: 2011; Werling et al., 2016. The genes in these gene sets are summarized in **Supplementary Table 4**  Click here for additional data file
Genes (6): PPP1R3F, PRKD1, MAOA, YTHDC1, CDK4, MTSS2

Column: Table_4.XLSX-ASD-related_risk-Unnamed_350
Caption: 2011; Werling et al., 2016. The genes in these gene sets are summarized in **Supplementary Table 4**  Click here for additional data file
Genes (6): SNAP25, ZFP2, CHGA, MED13, PRKDC, SBF2

Column: Table_4.XLSX-ASD-related_risk-Unnamed_351
Caption: 2011; Werling et al., 2016. The genes in these gene sets are summarized in **Supplementary Table 4**  Click here for additional data file
Genes (6): BCAN, ZNF490, SH3GL2, MT1X, MED13L, PRODH

Column: Table_4.XLSX-ASD-related_risk-Unnamed_352
Caption: 2011; Werling et al., 2016. The genes in these gene sets are summarized in **Supplementary Table 4**  Click here for additional data file
Genes (6): MTOR, PSD3, ZNF598, SOD2, ARHGEF11, NCKIPSD

Column: Table_4.XLSX-ASD-related_risk-Unnamed_353
Caption: 2011; Werling et al., 2016. The genes in these gene sets are summarized in **Supplementary Table 4**  Click here for additional data file
Genes (6): IGF2BP2, PTCHD1, ZNF853, MYT1L, MYH10, RAB40C

Column: Table_4.XLSX-ASD-related_risk-Unnamed_354
Caption: 2011; Werling et al., 2016. The genes in these gene sets are summarized in **Supplementary Table 4**  Click here for additional data file
Genes (6): KMT5B, DCLK1, PTEN, ACHE, CREBBP, FGFRL1

Column: Table_4.XLSX-ASD-related_risk-Unnamed_355
Caption: 2011; Werling et al., 2016. The genes in these gene sets are summarized in **Supplementary Table 4**  Click here for additional data file
Genes (6): ATG16L1, PTGS2, CTDSP2, PDZD2, DCX, TRRAP

Column: Table_4.XLSX-ASD-related_risk-Unnamed_356
Caption: 2011; Werling et al., 2016. The genes in these gene sets are summarized in **Supplementary Table 4**  Click here for additional data file
Genes (6): LARGE1, TAFA2, PTK7, CHD3, SERPINA3, CCDC184

Column: Table_4.XLSX-ASD-related_risk-Unnamed_357
Caption: 2011; Werling et al., 2016. The genes in these gene sets are summarized in **Supplementary Table 4**  Click here for additional data file
Genes (6): CHD4, SNAP91, CHSY1, FMR1, AGAP3, PTPN11

Column: Table_4.XLSX-ASD-related_risk-Unnamed_358
Caption: 2011; Werling et al., 2016. The genes in these gene sets are summarized in **Supplementary Table 4**  Click here for additional data file
Genes (6): PYHIN1, LAMB2, DCAF4, MICAL2, NAA15, EP300

Column: Table_4.XLSX-ASD-related_risk-Unnamed_359
Caption: 2011; Werling et al., 2016. The genes in these gene sets are summarized in **Supplementary Table 4**  Click here for additional data file
Genes (6): LPP, NLGN1, RAB2A, ASB13, EP400, SORT1

Column: Table_4.XLSX-ASD-related_risk-Unnamed_360
Caption: 2011; Werling et al., 2016. The genes in these gene sets are summarized in **Supplementary Table 4**  Click here for additional data file
Genes (6): PSMD2, SPIRE1, UBXN2A, NLGN2, RAB39B, SETD5

Column: Table_4.XLSX-ASD-related_risk-Unnamed_361
Caption: 2011; Werling et al., 2016. The genes in these gene sets are summarized in **Supplementary Table 4**  Click here for additional data file
Genes (6): CCDC50, RAI1, ARID2, NAV1, CACNA2D3, GABRB1

Column: Table_4.XLSX-ASD-related_risk-Unnamed_362
Caption: 2011; Werling et al., 2016. The genes in these gene sets are summarized in **Supplementary Table 4**  Click here for additional data file
Genes (5): DIDO1, RANBP17, AARS1, GABRB3, PUM1

Column: Table_4.XLSX-ASD-related_risk-Unnamed_363
Caption: 2011; Werling et al., 2016. The genes in these gene sets are summarized in **Supplementary Table 4**  Click here for additional data file
Genes (5): RAPGEF4, NCOA1, GAN, DTNA, KIAA0513

Column: Table_4.XLSX-ASD-related_risk-Unnamed_364
Caption: 2011; Werling et al., 2016. The genes in these gene sets are summarized in **Supplementary Table 4**  Click here for additional data file
Genes (5): RPH3A, SLITRK4, GNAS, RBFOX1, DAGLA

Column: Table_4.XLSX-ASD-related_risk-Unnamed_365
Caption: 2011; Werling et al., 2016. The genes in these gene sets are summarized in **Supplementary Table 4**  Click here for additional data file
Genes (5): CPNE5, REEP3, GRPR, TRIO, ARHGAP32

Column: Table_4.XLSX-ASD-related_risk-Unnamed_366
Caption: 2011; Werling et al., 2016. The genes in these gene sets are summarized in **Supplementary Table 4**  Click here for additional data file
Genes (5): CLASP1, TMEM130, RELN, HEPACAM, APC

Column: Table_4.XLSX-ASD-related_risk-Unnamed_367
Caption: 2011; Werling et al., 2016. The genes in these gene sets are summarized in **Supplementary Table 4**  Click here for additional data file
Genes (5): PPL, UBQLN1, JARID2, RERE, TSC2

Column: Table_4.XLSX-ASD-related_risk-Unnamed_368
Caption: 2011; Werling et al., 2016. The genes in these gene sets are summarized in **Supplementary Table 4**  Click here for additional data file
Genes (5): KANK1, AGTPBP1, RGS7, POPDC3, BIRC6

Column: Table_4.XLSX-ASD-related_risk-Unnamed_369
Caption: 2011; Werling et al., 2016. The genes in these gene sets are summarized in **Supplementary Table 4**  Click here for additional data file
Genes (5): KCNJ2, DTX1, RHOXF1, PREP, CAMSAP1

Column: Table_4.XLSX-ASD-related_risk-Unnamed_370
Caption: 2011; Werling et al., 2016. The genes in these gene sets are summarized in **Supplementary Table 4**  Click here for additional data file
Genes (5): AGAP2, DICER1, KDM5B, RIMS1, CCKBR

Column: Table_4.XLSX-ASD-related_risk-Unnamed_371
Caption: 2011; Werling et al., 2016. The genes in these gene sets are summarized in **Supplementary Table 4**  Click here for additional data file
Genes (5): RIMS3, KCNH3, EIF4G2, KMT2A, SRA1

Column: Table_4.XLSX-ASD-related_risk-Unnamed_372
Caption: 2011; Werling et al., 2016. The genes in these gene sets are summarized in **Supplementary Table 4**  Click here for additional data file
Genes (5): NHSL1, RIT2, KMT2C, GTF3C2, IFT122

Column: Table_4.XLSX-ASD-related_risk-Unnamed_373
Caption: 2011; Werling et al., 2016. The genes in these gene sets are summarized in **Supplementary Table 4**  Click here for additional data file
Genes (5): CALY, ADAMTS18, HNRNPUL1, PCNX2, RNF135

Column: Table_4.XLSX-ASD-related_risk-Unnamed_374
Caption: 2011; Werling et al., 2016. The genes in these gene sets are summarized in **Supplementary Table 4**  Click here for additional data file
Genes (5): DOLK, GLUL, APBB3, MAST2, ROBO2

Column: Table_4.XLSX-ASD-related_risk-Unnamed_375
Caption: 2011; Werling et al., 2016. The genes in these gene sets are summarized in **Supplementary Table 4**  Click here for additional data file
Genes (5): NCOR1, RC3H1, RPL10, FOXG1, LRRC20

Column: Table_4.XLSX-ASD-related_risk-Unnamed_376
Caption: 2011; Werling et al., 2016. The genes in these gene sets are summarized in **Supplementary Table 4**  Click here for additional data file
Genes (5): ARHGEF4, GPD2, PCNX1, NMNAT2, RPS6KA2

Column: Table_4.XLSX-ASD-related_risk-Unnamed_377
Caption: 2011; Werling et al., 2016. The genes in these gene sets are summarized in **Supplementary Table 4**  Click here for additional data file
Genes (5): MCM4, TNS3, PLXNA2, GRIN2A, RPS6KA3

Column: Table_4.XLSX-ASD-related_risk-Unnamed_378
Caption: 2011; Werling et al., 2016. The genes in these gene sets are summarized in **Supplementary Table 4**  Click here for additional data file
Genes (5): PRPF8, NACAD, SATB2, GRIN2B, RBFOX1

Column: Table_4.XLSX-ASD-related_risk-Unnamed_379
Caption: 2011; Werling et al., 2016. The genes in these gene sets are summarized in **Supplementary Table 4**  Click here for additional data file
Genes (5): TTYH3, LRFN5, FBXO33, SBF1, SRRM2

Column: Table_4.XLSX-ASD-related_risk-Unnamed_380
Caption: 2011; Werling et al., 2016. The genes in these gene sets are summarized in **Supplementary Table 4**  Click here for additional data file
Genes (5): ZFHX2, DDX24, SCFD2, TLE3, LRP2

Column: Table_4.XLSX-ASD-related_risk-Unnamed_381
Caption: 2011; Werling et al., 2016. The genes in these gene sets are summarized in **Supplementary Table 4**  Click here for additional data file
Genes (5): TNKS, SAP130, NIPBL, C6orf136, SCN1A

Column: Table_4.XLSX-ASD-related_risk-Unnamed_382
Caption: 2011; Werling et al., 2016. The genes in these gene sets are summarized in **Supplementary Table 4**  Click here for additional data file
Genes (5): NEXMIF, LRFN5, DAB2IP, USP34, SCN2A

Column: Table_4.XLSX-ASD-related_risk-Unnamed_383
Caption: 2011; Werling et al., 2016. The genes in these gene sets are summarized in **Supplementary Table 4**  Click here for additional data file
Genes (5): ABHD14A, ARHGAP11B, STXBP1, SCN4A, USP9X

Column: Table_4.XLSX-ASD-related_risk-Unnamed_384
Caption: 2011; Werling et al., 2016. The genes in these gene sets are summarized in **Supplementary Table 4**  Click here for additional data file
Genes (5): GABBR2, TAFA3, ZNF462, SDC2, MAP2K5

Column: Table_4.XLSX-ASD-related_risk-Unnamed_385
Caption: 2011; Werling et al., 2016. The genes in these gene sets are summarized in **Supplementary Table 4**  Click here for additional data file
Genes (5): TMEM8B, FAT3, SEMA5A, FIBP, HDLBP

Column: Table_4.XLSX-ASD-related_risk-Unnamed_386
Caption: 2011; Werling et al., 2016. The genes in these gene sets are summarized in **Supplementary Table 4**  Click here for additional data file
Genes (5): SETBP1, TMEM63B, CYP2E1, HECW2, PTEN

Column: Table_4.XLSX-ASD-related_risk-Unnamed_387
Caption: 2011; Werling et al., 2016. The genes in these gene sets are summarized in **Supplementary Table 4**  Click here for additional data file
Genes (5): ARRB1, CPLX1, HNRNPH2, SETD2, SLC6A1

Column: Table_4.XLSX-ASD-related_risk-Unnamed_388
Caption: 2011; Werling et al., 2016. The genes in these gene sets are summarized in **Supplementary Table 4**  Click here for additional data file
Genes (5): SYNE1, HNRNPU, SORL1, TRIM3, SETD5

Column: Table_4.XLSX-ASD-related_risk-Unnamed_389
Caption: 2011; Werling et al., 2016. The genes in these gene sets are summarized in **Supplementary Table 4**  Click here for additional data file
Genes (5): HMG20A, ARHGAP20, SETDB1, ABR, ITPR1

Column: Table_4.XLSX-ASD-related_risk-Unnamed_390
Caption: 2011; Werling et al., 2016. The genes in these gene sets are summarized in **Supplementary Table 4**  Click here for additional data file
Genes (5): UNC13C, SETDB2, MADD, KCNB1, ADCY5

Column: Table_4.XLSX-ASD-related_risk-Unnamed_391
Caption: 2011; Werling et al., 2016. The genes in these gene sets are summarized in **Supplementary Table 4**  Click here for additional data file
Genes (5): AGAP2, MAPKBP1, SEZ6L2, KCNJ10, ICA1

Column: Table_4.XLSX-ASD-related_risk-Unnamed_392
Caption: 2011; Werling et al., 2016. The genes in these gene sets are summarized in **Supplementary Table 4**  Click here for additional data file
Genes (5): PAK6, EPGN, SGSH, KCNT1, ANK3

Column: Table_4.XLSX-ASD-related_risk-Unnamed_393
Caption: 2011; Werling et al., 2016. The genes in these gene sets are summarized in **Supplementary Table 4**  Click here for additional data file
Genes (5): KDM5C, SGSM3, VSNL1, GNAS, SECISBP2L

Column: Table_4.XLSX-ASD-related_risk-Unnamed_394
Caption: 2011; Werling et al., 2016. The genes in these gene sets are summarized in **Supplementary Table 4**  Click here for additional data file
Genes (5): HERC1, MDGA2, CORO2A, PCDH10, SHANK1

Column: Table_4.XLSX-ASD-related_risk-Unnamed_395
Caption: 2011; Werling et al., 2016. The genes in these gene sets are summarized in **Supplementary Table 4**  Click here for additional data file
Genes (5): SHANK2, MTF1, PPP3CA, LRP1, MAGEE1

Column: Table_4.XLSX-ASD-related_risk-Unnamed_396
Caption: 2011; Werling et al., 2016. The genes in these gene sets are summarized in **Supplementary Table 4**  Click here for additional data file
Genes (5): MTHFR, MICAL2, MAPK8IP3, SHANK3, OXR1

Column: Table_4.XLSX-ASD-related_risk-Unnamed_397
Caption: 2011; Werling et al., 2016. The genes in these gene sets are summarized in **Supplementary Table 4**  Click here for additional data file
Genes (5): SHOX, IDH3A, KIF21A, NACC1, NAV2

Column: Table_4.XLSX-ASD-related_risk-Unnamed_398
Caption: 2011; Werling et al., 2016. The genes in these gene sets are summarized in **Supplementary Table 4**  Click here for additional data file
Genes (5): SASH1, NFIA, SIN3A, SMARCC2, GAL3ST3

Column: Table_4.XLSX-ASD-related_risk-Unnamed_399
Caption: 2011; Werling et al., 2016. The genes in these gene sets are summarized in **Supplementary Table 4**  Click here for additional data file
Genes (5): TWF2, SBF1, FAM47A, MAP3K12, SLC12A5

Column: Table_4.XLSX-ASD-related_risk-Unnamed_400
Caption: 2011; Werling et al., 2016. The genes in these gene sets are summarized in **Supplementary Table 4**  Click here for additional data file
Genes (5): CIBAR2, SETX, ANKRD52, SLC1A1, DNAI7

Column: Table_4.XLSX-ASD-related_risk-Unnamed_401
Caption: 2011; Werling et al., 2016. The genes in these gene sets are summarized in **Supplementary Table 4**  Click here for additional data file
Genes (5): DLG3, SLITRK5, SLC1A2, RTN1, FAT1

Column: Table_4.XLSX-ASD-related_risk-Unnamed_402
Caption: 2011; Werling et al., 2016. The genes in these gene sets are summarized in **Supplementary Table 4**  Click here for additional data file
Genes (5): KLC2, SRGAP3, FBXO33, SLC22A15, SLC12A6

Column: Table_4.XLSX-ASD-related_risk-Unnamed_403
Caption: 2011; Werling et al., 2016. The genes in these gene sets are summarized in **Supplementary Table 4**  Click here for additional data file
Genes (5): UBE3C, SLC22A9, DISP2, BTRC, FBXO40

Column: Table_4.XLSX-ASD-related_risk-Unnamed_404
Caption: 2011; Werling et al., 2016. The genes in these gene sets are summarized in **Supplementary Table 4**  Click here for additional data file
Genes (5): SLC25A12, FCRL6, ABCA2, TLE3, CD99L2

Column: Table_4.XLSX-ASD-related_risk-Unnamed_405
Caption: 2011; Werling et al., 2016. The genes in these gene sets are summarized in **Supplementary Table 4**  Click here for additional data file
Genes (5): ABCG1, SLC27A4, NCOA2, AFTPH, FEZF2

Column: Table_4.XLSX-ASD-related_risk-Unnamed_406
Caption: 2011; Werling et al., 2016. The genes in these gene sets are summarized in **Supplementary Table 4**  Click here for additional data file
Genes (5): SLC38A10, FGA, ST3GAL6, NTRK3, ADAP1

Column: Table_4.XLSX-ASD-related_risk-Unnamed_407
Caption: 2011; Werling et al., 2016. The genes in these gene sets are summarized in **Supplementary Table 4**  Click here for additional data file
Genes (5): ZCCHC14, AGAP1, SLC4A10, FHIT, GLCE

Column: Table_4.XLSX-ASD-related_risk-Unnamed_408
Caption: 2011; Werling et al., 2016. The genes in these gene sets are summarized in **Supplementary Table 4**  Click here for additional data file
Genes (5): SLC6A1, ALS2, TCF25, ZNF365, FLT1

Column: Table_4.XLSX-ASD-related_risk-Unnamed_409
Caption: 2011; Werling et al., 2016. The genes in these gene sets are summarized in **Supplementary Table 4**  Click here for additional data file
Genes (5): PELI3, SLC6A3, NCOR1, FOLH1, ANKRD17

Column: Table_4.XLSX-ASD-related_risk-Unnamed_410
Caption: 2011; Werling et al., 2016. The genes in these gene sets are summarized in **Supplementary Table 4**  Click here for additional data file
Genes (5): SLC6A4, FRK, THEMIS, AP3D1, SGSM2

Column: Table_4.XLSX-ASD-related_risk-Unnamed_411
Caption: 2011; Werling et al., 2016. The genes in these gene sets are summarized in **Supplementary Table 4**  Click here for additional data file
Genes (5): APBA1, CLTC, ZBTB24, SLC6A8, GABRA1

Column: Table_4.XLSX-ASD-related_risk-Unnamed_412
Caption: 2011; Werling et al., 2016. The genes in these gene sets are summarized in **Supplementary Table 4**  Click here for additional data file
Genes (5): SLC7A3, GNAL, FIG4, GABRA4, APC2

Column: Table_4.XLSX-ASD-related_risk-Unnamed_413
Caption: 2011; Werling et al., 2016. The genes in these gene sets are summarized in **Supplementary Table 4**  Click here for additional data file
Genes (5): SLC9A6, GABRA5, MINK1, TESC, ARHGAP21

Column: Table_4.XLSX-ASD-related_risk-Unnamed_414
Caption: 2011; Werling et al., 2016. The genes in these gene sets are summarized in **Supplementary Table 4**  Click here for additional data file
Genes (5): GABRQ, ARHGEF11, RAB15, RPTOR, SLC9A9

Column: Table_4.XLSX-Neuronal_cell_type_specific-Unnamed_1
Caption: 2011; Werling et al., 2016. The genes in these gene sets are summarized in **Supplementary Table 4**  Click here for additional data file
Genes (29): GDA, TMSB10, SYT1, C11orf52, HS6ST3, NEFL, ST8SIA3, BBLN, RAB37, TLE4, SLC1A6, GAS2L3, NEUROD6, MYO16, SOX5, KCNIP4, TAC1, FEZF2, PROX1, NRG1, TSHZ3, KCNAB1, DLX5, MEF2C, POU6F2, FEM1A, LHX8, NRXN3, KCND2

Column: Table_4.XLSX-Neuronal_cell_type_specific-Unnamed_2
Caption: 2011; Werling et al., 2016. The genes in these gene sets are summarized in **Supplementary Table 4**  Click here for additional data file
Genes (29): SYP, NEUROD6, GABRA1, FOXP2, GRIK4, ASIC2, KCNIP4, CCK, GLRA2, ZCCHC12, ANK1, SNORC, RASGRF2, SMC4, PKM, FGF14, ISL1, PDZRN4, SATB2, DGKD, MEF2C, LAMP5, ABHD17C, LHX6, VIP, RBFOX1, CHMP1B, SCN1B, FOXG1

Column: Table_4.XLSX-Neuronal_cell_type_specific-Unnamed_3
Caption: 2011; Werling et al., 2016. The genes in these gene sets are summarized in **Supplementary Table 4**  Click here for additional data file
Genes (29): NEBL, BTBD8, SYT1, EFNB2, SIX3, LRRTM4, ST8SIA3, ABI1, RGS12, CREG2, RALYL, TRMT9B, RTN4, RCAN2, CPNE9, KIAA1217, NUSAP1, PTPRD, ADAMTS5, SOX6, CRACD, NOL4, MYO16, NXPH1, NRIP3, SLC30A3, FGD3, TSHZ3, KHDRBS3

Column: Table_4.XLSX-Neuronal_cell_type_specific-Unnamed_4
Caption: 2011; Werling et al., 2016. The genes in these gene sets are summarized in **Supplementary Table 4**  Click here for additional data file
Genes (31): IQCJ-SCHIP1, GPR83, IL1RAPL2, SLC32A1, ARX, RASGRF2, EYA4, ST3GAL1, RGS8, CDCA7, RCAN2, EXTL1, MDGA2, TTC39B, DLX6, HSP90AA1, SYNPR, NEUROD6, LRP1B, ACOT4, ACHE, TAFA1, ABI3BP, YWHAH, PARM1, NPR3, UBASH3B, B3GALT2, PRDM8, CNTNAP3, KIAA1217

Column: Table_4.XLSX-Neuronal_cell_type_specific-Unnamed_5
Caption: 2011; Werling et al., 2016. The genes in these gene sets are summarized in **Supplementary Table 4**  Click here for additional data file
Genes (31): HSP90AB1, CUX2, TOP2A, DNER, CHN1, SOX6, SYT1, KCNIP4, DLX6, SV2C, EML1, ACTL6B, ST8SIA3, ACOT7, TBR1, VIP, RORB, EPHB1, LRP1B, NEFH, NRGN, SATB1, ADCYAP1, CNTNAP2, TMEFF2, NXPH1, EMX1, NTN1, RALYL, SLC32A1, SLA

Column: Table_4.XLSX-Neuronal_cell_type_specific-Unnamed_6
Caption: 2011; Werling et al., 2016. The genes in these gene sets are summarized in **Supplementary Table 4**  Click here for additional data file
Genes (30): GRIP1, ADAMTS17, IKZF1, FBXO27, FGF12, RXFP1, GPR155, SORCS1, FSTL5, NXPH1, RALYL, IQCJ-SCHIP1, SPOCK2, PHACTR1, BEND4, ARPP19, TIAM2, CRH, SEMA3E, GALNTL6, RPRM, TBR1, SYP, ADRB1, ICAM5, ACTR2, PITPNM1, GABRD, CHEK1, KCNIP4

Column: Table_4.XLSX-Neuronal_cell_type_specific-Unnamed_7
Caption: 2011; Werling et al., 2016. The genes in these gene sets are summarized in **Supplementary Table 4**  Click here for additional data file
Genes (28): FZD5, FAM81A, GABRG2, MAP1B, BCL11B, MGAT4A, ERBB4, SEMA3A, SST, RBFOX1, CAMK2D, ASCL1, PDE1B, HS3ST4, NXPH1, AGBL4, LPCAT1, GPR158, EFNB2, NAV3, STMN2, KCNH3, IQGAP2, ADAR, CBLN1, GRIK1, CLSTN2, ACTR3

Column: Table_4.XLSX-Neuronal_cell_type_specific-Unnamed_8
Caption: 2011; Werling et al., 2016. The genes in these gene sets are summarized in **Supplementary Table 4**  Click here for additional data file
Genes (29): RAB3A, KCNV1, SV2B, AKAP6, RXRG, ADRA2A, KCNQ5, WNT7A, SYNPR, KCNIP4, SPTSSB, CREG2, R3HDM1, HTR2C, RGS4, PDE1B, SHF, GAD1, NEUROD2, NTNG1, COQ8A, PLD5, BCL11A, KIF22, SNAP25, TSHZ2, RIN1, SASH1, AFAP1

Column: Table_4.XLSX-Neuronal_cell_type_specific-Unnamed_9
Caption: 2011; Werling et al., 2016. The genes in these gene sets are summarized in **Supplementary Table 4**  Click here for additional data file
Genes (31): ADD2, DNAJC12, SLIT2, MATK, BEX1, ZNF804B, RPH3A, AGTPBP1, DLC1, NEUROD6, CSDC2, ADARB2, CENPF, NDNF, FGF13, KCNA2, GRIK2, SPIRE1, KCNIP4, ZNF503, GAD2, CNIH3, HTR2A, ABCA5, HS3ST2, GAS2L3, ANKRD13D, TMEM59L, SATB2, CSMD1, CBLN2

Column: Table_4.XLSX-Neuronal_cell_type_specific-Unnamed_10
Caption: 2011; Werling et al., 2016. The genes in these gene sets are summarized in **Supplementary Table 4**  Click here for additional data file
Genes (29): CELF2, WEE1, GAD2, CYGB, RGS4, MEIS2, SHISA2, CALB1, ROBO1, SLC5A7, AKAP7, OGDHL, MAL2, TBR1, POU6F2, TENM1, CAMK2A, RTN3, MYO5B, APOA1, EPHA5, GAPDH, FSTL4, ABTB3, DPP10, LNX2, CHRM3, DGKB, ADRA1D

Column: Table_4.XLSX-Neuronal_cell_type_specific-Unnamed_11
Caption: 2011; Werling et al., 2016. The genes in these gene sets are summarized in **Supplementary Table 4**  Click here for additional data file
Genes (29): AGBL4, PDZRN3, ARG2, RAB3B, CPLX1, RTN1, FOXP2, ZNF385D, GAD2, TRPC3, CPNE4, EIF4EBP1, EML1, MARK1, RXFP1, STMN2, GRIA4, LDB2, SLC6A1, DMD, CYGB, SYTL2, ERC1, MKI67, SHH, GRIK1, ALG2, RTN4, ADRA2C

Column: Table_4.XLSX-Neuronal_cell_type_specific-Unnamed_12
Caption: 2011; Werling et al., 2016. The genes in these gene sets are summarized in **Supplementary Table 4**  Click here for additional data file
Genes (30): THY1, TIAM2, SEMA3A, ALK, SLC12A5, STMN1, CCSER1, GRIN2A, DRAXIN, DGKB, PROX1, STIL, GPR158, AFF3, GABRA5, NXPH2, GRIP1, GNG13, CDH13, PCDHB15, CNTNAP2, LGR4, PDZRN4, SLC30A3, CTNNA2, EMX1, PCP4, ARHGAP15, HS3ST2, PDYN

Column: Table_4.XLSX-Neuronal_cell_type_specific-Unnamed_13
Caption: 2011; Werling et al., 2016. The genes in these gene sets are summarized in **Supplementary Table 4**  Click here for additional data file
Genes (28): STXBP5L, PPIP5K1, TPX2, RBMS3, HTR5A, AGAP3, KCNC2, PIK3R1, MAB21L1, KCNA1, ANK1, NTS, CXCL14, ACHE, ROBO2, GCNT4, KCNA6, NELL1, SHB, ARHGAP20, MN1, SCUBE1, SLC8A1, NTRK1, STX1A, CALM3, TSHZ3, TUBA1B
